Gene lists read by software from the paper's tables and supplementary files (Rummagene). Names were converted to human gene symbols, whatever the organism studied; row order is not kept.

Genes (84): AKT1, AMBRA1, APP, ATG10, ATG12, ATG16L1, ATG16L2, ATG3, ATG4A, ATG4B, ATG4C, ATG4D, ATG5, ATG7, ATG9A, ATG9B, BAD, BAK1, BAX, BCL2, BCL2L1, BECN1, BID, BNIP3, CASP3, CASP8, CDKN1B, CDKN2A, CLN3, CTSB, CTSD, CTSS, CXCR4, DAPK1, DRAM1, DRAM2, EIF2AK3, EIF4G1, ESR1, FADD, FAS, GAA, GABARAP, GABARAPL1, GABARAPL2, HDAC1, HDAC6, HGS, HSP90AA1, HSPA8, HTT, IFNG, IGF1, INS, IRGM, LAMP1, MAP1LC3A, MAP1LC3B, MAPK14, MAPK8, MTOR, NFKB1, NPC1, PIK3C3, PIK3CG, PIK3R4, PRKAA1, PTEN, RAB24, RB1, RGS19, RPS6KB1, SNCA, SQSTM1, TGFB1, TGM2, TMEM74, TNF, TNFSF10, TP53, ULK1, ULK2, UVRAG, WIPI1
Column: 41419_2018_668_MOESM10_ESM.docx-0-Gene_Name; 41419_2018_668_MOESM13_ESM.xlsx-K4me3_PICS_08_AUTOPHAGY-Gene_Name; 41419_2018_668_MOESM11_ESM.xlsx-MACS2_SRR1035616-Gene
Caption: we utilized PCR-microarray platform profiling a total of 84 key autophagy regulatory genes (Table **S2**)  Table S2

Genes (11): ATG12, ATG3, ATG5, ATG7, BECN1, CDKN1B, CDKN2A, MAP1LC3A, MAP1LC3B, PDLIM7, SQSTM1
Column: 41419_2018_668_MOESM9_ESM.docx-0-Gene_Name
Caption: analyses (Fig. S4A-C). The primer sequences used for qPCR experiments are described in Table **S1**  Table S1

Genes (6): ATG3, ATG5, ATG7, CDKN1B, CDKN2A, DRAM1
Column: 41419_2018_668_MOESM16_ESM.docx-0-Genes
Caption: DNA damage induced autophagy mediated death regulators DRAM1 and DAPK1 (Figs. 6 and 7a–d, S7-**S8**)  Table S8

Genes (83): AKT1, AMBRA1, APP, ATG10, ATG12, ATG16L1, ATG16L2, ATG3, ATG4A, ATG4B, ATG4C, ATG4D, ATG5, ATG7, ATG9A, ATG9B, BAD, BAK1, BAX, BCL2, BCL2L1, BECN1, BID, BNIP3, CASP3, CASP8, CDKN1B, CDKN2A, CLN3, CTSB, CTSD, CTSS, CXCR4, DAPK1, DRAM1, DRAM2, EIF2AK3, EIF4G1, ESR1, FADD, FAS, GAA, GABARAP, GABARAPL1, GABARAPL2, HDAC1, HDAC6, HGS, HSP90AA1, HSPA8, HTT, IFNG, IGF1, INS, IRGM, LAMP1, MAP1LC3A, MAP1LC3B, MAPK14, MAPK8, MTOR, NFKB1, NPC1, PIK3C3, PIK3CG, PIK3R4, PRKAA1, PTEN, RAB24, RB1, RGS19, RPS6KB1, SNCA, SQSTM1, TGFB1, TGM2, TMEM74, TNF, TNFSF10, TP53, ULK1, ULK2, UVRAG
Column: 41419_2018_668_MOESM13_ESM.xlsx-K4me3_PICS_07_AUTOPHAGY-Gene; 41419_2018_668_MOESM13_ESM.xlsx-K4me3_MACS_07_AUTOPHAGY-Gene; 41419_2018_668_MOESM13_ESM.xlsx-K4me3_MACS_08_AUTOPHAGY-Gene; 41419_2018_668_MOESM15_ESM.xlsx-Autophagy_96_PICS-Gene; 41419_2018_668_MOESM15_ESM.xlsx-Autophagy_97_PICS-Gene; and 10 more
Caption: Table S5

Genes (82): AMBRA1, APP, ATG10, ATG12, ATG16L1, ATG16L2, ATG3, ATG4A, ATG4B, ATG4C, ATG4D, ATG5, ATG7, ATG9A, ATG9B, BAD, BAK1, BAX, BCL2, BCL2L1, BECN1, BID, BNIP3, CASP3, CASP8, CDKN1B, CDKN2A, CLN3, CTSB, CTSD, CTSS, CXCR4, DAPK1, DRAM1, DRAM2, EIF2AK3, EIF4G1, ESR1, FADD, FAS, GAA, GABARAP, GABARAPL1, GABARAPL2, HDAC1, HDAC6, HGS, HSP90AA1, HSPA8, HTT, IFNG, IGF1, INS, IRGM, LAMP1, MAP1LC3A, MAP1LC3B, MAPK14, MAPK8, MTOR, NFKB1, NPC1, PIK3C3, PIK3CG, PIK3R4, PRKAA1, PTEN, RAB24, RB1, RGS19, RPS6KB1, SNCA, SQSTM1, TGFB1, TGM2, TMEM74, TNF, TNFSF10, TP53, ULK1, ULK2, UVRAG
Column: 41419_2018_668_MOESM13_ESM.xlsx-K4me3_PICS_08_AUTOPHAGY-Gene
Caption: Table S5

Genes (41): ATG10, ATG16L1, ATG16L2, ATG3, ATG4B, ATG4C, ATG4D, ATG7, ATG9A, BAD, BAK1, BCL2, BCL2L1, BECN1, CASP3, CASP8, CDKN1B, CLN3, DAPK1, DRAM1, DRAM2, EIF2AK3, EIF4G1, FADD, GABARAP, GABARAPL2, HDAC1, HSP90AA1, HTT, IGF1, LAMP1, MAP1LC3B, MAPK14, NFKB1, NPC1, RAB24, RB1, SQSTM1, TGFB1, TNF, UVRAG
Column: 41419_2018_668_MOESM15_ESM.xlsx-Autophagy_97_PICS-Gene_Symbol
Caption: dataset ID: GSE2638636 for five different histone modifications—H3K4me1, H3K4me3, H3K9ac, H3K27ac, and H3K27me3 (Tables S4-**S7**)  Table S7

Genes (82): AKT1, AMBRA1, APP, ATG10, ATG12, ATG16L1, ATG16L2, ATG3, ATG4A, ATG4B, ATG4C, ATG4D, ATG5, ATG7, ATG9A, ATG9B, BAD, BAK1, BAX, BCL2, BCL2L1, BECN1, BID, BNIP3, CASP3, CASP8, CDKN1B, CDKN2A, CLN3, CTSB, CTSD, CTSS, CXCR4, DAPK1, DRAM1, DRAM2, EIF2AK3, EIF4G1, ESR1, FADD, FAS, GAA, GABARAP, GABARAPL1, GABARAPL2, HDAC1, HDAC6, HGS, HSP90AA1, HSPA8, HTT, IFNG, IGF1, INS, IRGM, LAMP1, MAP1LC3A, MAP1LC3B, MAPK14, MAPK8, MTOR, NFKB1, NPC1, PIK3C3, PIK3CG, PIK3R4, PRKAA1, RAB24, RB1, RGS19, RPS6KB1, SNCA, SQSTM1, TGFB1, TGM2, TMEM74, TNF, TNFSF10, TP53, ULK1, ULK2, UVRAG
Column: 41419_2018_668_MOESM14_ESM.xlsx-Autophagy_10_MACS-Gene
Caption: Table S6

Genes (117): ACTB, AKT1, AMBRA1, APP, ATG10, ATG12, ATG16L1, ATG16L2, ATG3, ATG4A, ATG4B, ATG4C, ATG4D, ATG5, ATG7, ATG9A, ATG9B, B2M, BAD, BAK1, BAX, BCL2, BCL2L1, BECN1, BID, BNIP3, CASP3, CASP8, CDKN1B, CDKN2A, CLN3, CTSB, CTSD, CTSS, CXCR4, DAPK1, DDIT3, DNAJB9, DRAM1, DRAM2, E2F1, EIF2AK3, EIF4G1, ESR1, FADD, FAS, GAA, GABARAP, GABARAPL1, GABARAPL2, GAPDH, HDAC1, HDAC6, HGS, HPRT1, HSP90AA1, HSPA1B, HSPA2, HSPA4, HSPA4L, HSPA5, HSPA8, HSPH1, HTT, IFNG, IGF1, INS, IRGM, LAMP1, MAP1LC3A, MAP1LC3B, MAPK14, MAPK8, MAPK9, MDM2, MTOR, NFKB1, NPC1, PIK3C3, PIK3CG, PIK3R4, PPP1R15A, PRKAA1, PTEN, RAB24, RB1, RGS19, RPS6KB1, SELENOS, SERP1, SIL1, SLC17A2, SNCA, SQSTM1, SREBF1, SYVN1, TCP1, TGFB1, TGM2, TMEM74, TNF, TNFSF10, TOR1A, TP53, TRIB3, TYMS, UBE2G2, UBXN4, UFD1, UGGT1, UHRF1, ULK1, ULK2, USP14, UVRAG, VCP, XBP1
Column: 41419_2018_668_MOESM12_ESM.xlsx-pics_autophagy_203-Gene
Caption: dataset ID: GSE2638636 for five different histone modifications—H3K4me1, H3K4me3, H3K9ac, H3K27ac, and H3K27me3 (Tables **S4**)  Table S4

Genes (6): ATG5, BCL2, CTSB, E2F1, EIF2AK3, MTOR
Column: 41419_2018_668_MOESM12_ESM.xlsx-pics_autophagy_203-Gene_Symbol
Caption: dataset ID: GSE2638636 for five different histone modifications—H3K4me1, H3K4me3, H3K9ac, H3K27ac, and H3K27me3 (Tables **S4**)  Table S4

Genes (97): ACTB, AKT1, AMBRA1, APP, ATG10, ATG12, ATG16L1, ATG16L2, ATG3, ATG4A, ATG4B, ATG4C, ATG4D, ATG5, ATG7, ATG9A, ATG9B, B2M, BAD, BAK1, BAX, BCL2, BCL2L1, BECN1, BID, BNIP3, CASP3, CASP8, CDKN1B, CDKN2A, CLN3, CTSB, CTSD, CTSS, CXCR4, DAPK1, DNAJB9, DRAM1, DRAM2, E2F1, EIF2AK3, EIF4G1, ESR1, FADD, FAS, GAA, GABARAP, GABARAPL1, GABARAPL2, GAPDH, HDAC1, HDAC6, HGS, HPRT1, HSP90AA1, HSPA1B, HSPA2, HSPA4, HSPA4L, HSPA5, HSPA8, HSPH1, HTT, IFNG, IGF1, INS, IRGM, LAMP1, MAP1LC3A, MAP1LC3B, MAPK14, MAPK8, MAPK9, MDM2, MTOR, NFKB1, NPC1, PIK3C3, PIK3CG, PIK3R4, PRKAA1, PTEN, RAB24, RB1, RGS19, RPS6KB1, SNCA, SQSTM1, TGFB1, TGM2, TMEM74, TNF, TNFSF10, TP53, ULK1, ULK2, UVRAG
Column: 41419_2018_668_MOESM12_ESM.xlsx-pics_autophagy_204-Gene
Caption: dataset ID: GSE2638636 for five different histone modifications—H3K4me1, H3K4me3, H3K9ac, H3K27ac, and H3K27me3 (Tables **S4**)  Table S4

Genes (7): ATG16L1, BCL2, CLN3, GAA, NPC1, SQSTM1, UVRAG
Column: 41419_2018_668_MOESM12_ESM.xlsx-macs_autophagy_204-Gene_Symbol
Caption: dataset ID: GSE2638636 for five different histone modifications—H3K4me1, H3K4me3, H3K9ac, H3K27ac, and H3K27me3 (Tables **S4**)  Table S4

Paper: PMC5964191
